Paper: PMC5444715
Source: Rummagene, which extracts columns of genes from supplementary tables. Genes are given as human symbols even where the study used another organism, and not in the table's order.

Column: oncotarget-08-29935-s002.docx-0-Gene_Symbol
Genes (159): ABCA3 ADAM12 ADAM21 ADAMTS1 AMACR ANKRD1 ANKRD12 ANXA2R APCDD1L APLN APOLD1 ASIC3 ATAT1 ATF3 C11orf91 C16orf46 C17orf67 C1S CAB39L CACNB1 CALCOCO1 CAMK1G CCDC85B CCL26 CCN1 CCN2 CLDN11 CPA4 CPT2 CST4 CTNND2 CTSK CXCL12 DAW1 DBNDD2 DMBX1 DNAJC30 DOCK8 DUSP1 EPB41L4A ESS2 EXOC2 FAM89A FBXO4 FCGR1A FCGR2A FNDC10 FOXD4 FOXD4L1 FTCD GALK1 GALNT12 GCNT3 GDF15 GMEB1 GNAZ GRB7 H4C14 H6PD HADH HEBP1 HLX HOXA2 HOXA5 HSH2D HSPA1A HSPA1B HSPA6 HTRA1 IER3 IL24 JAK3 JOSD2 JUNB KCNK15 KCNK7 KCTD11 KRT85 KRTAP2-3 LAT LILRA6 LMF1 LOXL2 LYPD3 MAGEB17 MAP3K10 MEIOC MGMT MINAR1 MMP13 MT2A MTSS1 NAGLU NAGS NAP1L2 NAPRT NLRC4 NMNAT3 NODAL NT5M NUSAP1 OBSL1 OPRL1 OSBPL7 OSCP1 OXLD1 PANK2 PAPLN PARVB PDLIM4 PGLS PHACTR3 PI4K2B PLCH2 PLPP6 POMK PSMG4 PTGES RASD1 REEP6 RFLNB RHEBL1 ROBO4 RSAD2 SAT1 SCEL SCNN1G SCUBE3 SEC31B SEPTIN3 SERPINA1 SIRPB1 SLC25A34 SPATA7 SRD5A3 STC1 SYT11 TAS2R5 THAP10 TLR6 TMEM120B TMEM132A TMEM158 TMEM250 TNFSF9 TREX1 TRIM65 TTC32 TUBB1 TXK TYSND1 UROS WDR97 WWC3 XK ZNF132 ZNF469 ZNF487 ZNF713

Column: oncotarget-08-29935-s003.docx-0-Gene_Symbol
Genes (144): ABCE1 ABLIM1 AKT3 ALDH1A3 ALDH7A1 ALDH9A1 ANP32E ARL4C BTG2 C6orf141 CACNB3 CBX5 CCSAP CD68 CDK5RAP2 CELSR3 CENPE CENPF CEP43 CHML CKAP2 CLP1 CMTM3 CNOT12 CNRIP1 CRISPLD1 CSRNP1 CUL4A CWF19L2 DCAF12 DDAH1 DHTKD1 DHX9 DISP2 DLGAP5 DNAJC21 DNAJC8 DUSP16 DYNLRB1 EFNB3 EIF4H ENTPD5 FEZ2 GHR GNG2 GRK5 HMGN2 HNRNPM HNRNPUL2 HSD17B10 IFI44 IK KIF15 KIF23 KPNB1 LCOR LGALS3BP LIMK1 LIN7C LIN9 LMAN1 LYAR LZTFL1 MAMLD1 MAPK1 MAPRE3 MCM3 MDFIC MDK MICB MRAS MRPL3 MTHFD1 NDRG4 NECTIN1 NEMP1 NID1 NIM1K NOL4L NOP56 NSRP1 NUCKS1 NUSAP1 ORAI2 PDCL3 PDS5A PIK3R2 PKP2 PLAGL1 PLPPR2 PNN POLD3 PPIA PPIP5K2 PPM1K PRC1 PTPRU RALBP1 RALGPS2 RBMX REEP5 RFC5 RFLNB RGL1 RNF24 SAE1 SAMHD1 SECTM1 SEL1L3 SEMA7A SFXN3 SHB SLC16A2 SLC16A3 SLC25A15 SLC36A1 SMARCC1 SNAP23 SPC25 SSB ST13 STC1 STK40 SYAP1 TASOR TBC1D4 TCEAL4 TGFBR2 THOC7 TIMM10B TLR6 TMEM230 TPRG1L TRAM1 TRIM14 TSPAN9 ULBP3 VTI1A WDHD1 ZFP36L1 ZFP91 ZNF106 ZNF544 ZNF664
